Paper: PMC7378769
Gene lists read by software from the paper's tables and supplementary files (Rummagene). Names were converted to human gene symbols, whatever the organism studied; row order is not kept.

Column: Table_2.XLSX-list_of_non-TP53_mutations-mut_1
Caption: CCMSeq panel. In total, loci of 50 genes were selected for the CCMSeq panel (**Supplementary Table 2**)  List of the custom NGS panel loci  Click here for additional data file
Genes (5): BAX, CDKN2A, APC, CTNNB1, KRAS

Column: fonc-10-01103.nxml--Gene
Caption: were grouped into three categories: GOF (22), LOF (30), and “unclassified” (45) (Figure 1, **Table 1**)  Distribution of various types of somatic mutationsTP53APCBAXKRASCDKN2ACTNNB1
Genes (6): APC, KRAS, CTNNB1, CDKN2A, TP53, BAX
